Paper: PMC9307320 (part 21 of 25)
Source: Rummagene, which extracts columns of genes from supplementary tables. Genes are given as human symbols even where the study used another organism, and not in the table's order.

Column: si_table_5_ddac043.xlsx-pericyte-gene
Caption: AMD (n = 9) and control (n = 10) donors across each cell population (**Supplementary Material, Table S5**)  Click here for additional data file
Genes (1526): A2M, ABCA8, ABCC9, ABHD5, ABI2, ACADVL, ACSL3, ACTA2, ACTB, ACTG1, ACTN1, ACTN4, ACTR2, ACTR3, ADAMTS1, ADAMTS4, ADCY3, ADD1, ADH5, ADI1, ADIRF, AEBP1, AFF4, AGT, AHCYL1, AHNAK, AHSA1, AK3, AKAP12, AKAP13, AKAP9, ALDH1A1, ALDH2, ALKAL2, AMD1, ANAPC11, ANAPC16, ANGPT1, ANGPTL4, ANKRD11, ANKRD12, ANP32B, ANP32E, ANTXR1, ANXA1, ANXA2, ANXA5, ANXA6, ANXA7, AP2M1, AP2S1, APLP2, APOD, APOE, APOL6, APP, ARF1, ARF4, ARFGAP3, ARGLU1, ARHGAP10, ARHGAP42, ARHGAP5, ARHGDIA, ARHGDIB, ARHGEF12, ARID4B, ARID5A, ARID5B, ARIH1, ARL2, ARL3, ARL6IP1, ARL6IP4, ARL6IP5, ARLN, ARPC2, ARPC3, ARPC5, ARPP19, ARRDC3, ASAP1, ASH1L, ASPH, ASXL1, ATF3, ATF4, ATN1, ATOX1, ATP1A1, ATP1B3, ATP2A2, ATP5F1A, ATP5F1B, ATP5F1C, ATP5F1D, ATP5F1E, ATP5IF1, ATP5MC1, ATP5MC2, ATP5MC3, ATP5ME, ATP5MF, ATP5MG, ATP5MJ, ATP5MK, ATP5PB, ATP5PD, ATP5PF, ATP5PO, ATP6AP2, ATP6V0E1, ATP6V1E1, ATP6V1G1, ATRAID, ATRX, AURKAIP1, AXL, B2M, B4GALT1, BAG1, BAG3, BAMBI, BAZ1A, BAZ1B, BBX, BCAM, BCL3, BCL6, BCLAF1, BDP1, BEX3, BEX4, BGN, BHLHE40, BLOC1S1, BMP4, BMP5, BNIP2, BNIP3L, BOD1L1, BPTF, BRD2, BRD4, BRI3, BRK1, BSG, BST2, BTF3, BTG1, BTG2, BTG3, BUD31, BZW1, C11orf58, C11orf96, C12orf57, C19orf53, C1QBP, C1QTNF1, C1R, C1S, C2CD2, C5orf24, C6orf62, CALCOCO2, CALD1, CALM1, CALM2, CALM3, CALR, CALU, CAMK2N1, CAMLG, CAMTA1, CANX, CAP1, CAPN2, CAPNS1, CAPZA2, CAPZB, CAST, CAV1, CAV2, CAVIN1, CAVIN3, CBX3, CBX5, CBX6, CCDC102B, CCDC71L, CCDC80, CCDC85B, CCL19, CCL2, CCL21, CCL26, CCN1, CCN2, CCND1, CCND2, CCNI, CCNL1, CCT3, CCT5, CCT6A, CCT7, CCT8, CD151, CD164, CD302, CD44, CD59, CD63, CD81, CD9, CD99, CDC37, CDC42, CDC42BPA, CDC42EP4, CDC50A, CDH11, CDKN1A, CDKN1B, CDKN1C, CDV3, CEBPB, CEBPD, CEBPZ, CFAP97, CFDP1, CFH, CFL1, CFLAR, CH25H, CHCHD10, CHCHD2, CHD1, CHD4, CHD9, CHMP2A, CHMP2B, CHMP3, CHMP4B, CHMP5, CHORDC1, CHSY1, CHURC1, CIAO2B, CIRBP, CITED2, CKB, CLDND1, CLIC1, CLIC4, CLK1, CLSTN2, CLTA, CLTB, CLU, CMPK1, CNBP, CNN1, CNN3, COBLL1, COL14A1, COL18A1, COL1A1, COL1A2, COL4A1, COL4A2, COL6A1, COL6A2, COMMD6, COMT, COPE, COPS2, COPS9, COQ10B, COTL1, COX14, COX17, COX20, COX4I1, COX4I2, COX5B, COX6A1, COX6B1, COX6C, COX7A1, COX7A2, COX7A2L, COX7B, COX7C, COX8A, COXFA4, COXFA4L2, CP, CPE, CPEB4, CPNE3, CREBRF, CREM, CRIM1, CRIP1, CRIP2, CRISPLD2, CRTAP, CRYAB, CSDE1, CSF1, CSNK1A1, CSNK2B, CSRNP1, CSRP1, CSRP2, CST3, CSTB, CTNNA1, CTNNB1, CTSB, CTSC, CTSD, CTSL, CTSZ, CUX1, CXCL12, CXCL2, CXCL8, CYB5A, CYB5R3, CYBRD1, CYCS, CYP1B1, CYSTM1, DAD1, DAZAP2, DBI, DCN, DCTN3, DDIT3, DDIT4, DDR2, DDT, DDX17, DDX18, DDX21, DDX24, DDX3X, DDX46, DDX5, DDX6, DEGS1, DEK, DEPP1, DHX36, DIO2, DKK3, DLC1, DMD, DNAJA1, DNAJA2, DNAJA4, DNAJB1, DNAJB4, DNAJB6, DNAJC15, DNAJC3, DNAJC8, DPYSL2, DRAP1, DSE, DST, DSTN, DTWD1, DUSP1, DUT, DYNC1H1, DYNC1I2, DYNC1LI2, DYNLL1, DYNLRB1, DYNLT3, EBF1, ECH1, ECRG4, EDF1, EDNRA, EDNRB, EEA1, EEF1A1, EEF1B2, EEF1D, EEF2, EFEMP1, EFHD1, EGR1, EHD2, EID1, EIF1, EIF1AX, EIF1B, EIF2AK2, EIF2S2, EIF3A, EIF3D, EIF3E, EIF3F, EIF3G, EIF3H, EIF3I, EIF3J, EIF3K, EIF3M, EIF4A2, EIF4A3, EIF4B, EIF4G2, EIF4H, EIF5, EIF5A, EIF5B, ELL2, ELOB, ELOC, EMP1, EMP2, ENDOD1, ENO1, ENSA, ENY2, EPAS1, EPB41L2, EPC1, EPHX1, EPS8, ERH, ERLEC1, ERRFI1, ESD, ETF1, ETS1, ETS2, F3, FADS3, FAM107A, FAM133B, FAM13C, FAM162B, FAM177A1, FAM204A, FAM89A, FAU, FBLIM1, FBLN1, FBXO32, FERMT2, FGF7, FHL1, FHL2, FHL5, FILIP1, FILIP1L, FIS1, FKBP2, FKBP5, FKBP8, FLNA, FLOT1, FN1, FOS, FOSB, FOSL2, FOXC1, FOXO3, FOXP1, FRMD3, FRZB, FSTL1, FTH1, FTL, FUNDC2, FUS, FXR1, GABARAPL1, GABARAPL2, GADD45A, GADD45B, GADD45GIP1, GAPDH, GAS1, GBP2, GCC2, GEM, GGNBP2, GGT5, GHITM, GINM1, GJA4, GLO1, GLRX5, GLS, GLUL, GMDS, GNAI2, GNAS, GNB1, GNB2, GNG11, GNG5, GOLGA4, GOLGB1, GOLIM4, GPBP1, GPM6B, GPX3, GPX4, GSN, GSTM3, GSTO1, GSTP1, GTF2A2, GTF2B, GTF2I, GUCY1A1, GUCY1A2, GUK1, GYPC, H1-10, H2AJ, H2AX, H2AZ1, H2AZ2, H3-3A, H3-3B, H4C3, HADHA, HBP1, HDDC2, HDLBP, HEBP2, HERPUD1, HES1, HES4, HEXIM1, HGF, HHIP, HIF1A, HIGD1A, HINT1, HIP1, HIPK3, HLA-A, HLA-B, HLA-C, HLA-E, HMGB1, HMGB2, HMGN1, HMGN2, HMGN3, HMOX2, HNRNPA0, HNRNPA1, HNRNPA2B1, HNRNPA3, HNRNPAB, HNRNPC, HNRNPD, HNRNPDL, HNRNPF, HNRNPH1, HNRNPH3, HNRNPK, HNRNPM, HNRNPR, HNRNPU, HOOK3, HP1BP3, HSBP1, HSP90AA1, HSP90AB1, HSP90B1, HSPA1A, HSPA1B, HSPA5, HSPA8, HSPA9, HSPB1, HSPB6, HSPD1, HSPE1, HSPH1, ICAM1, ID1, ID2, ID3, ID4, IDS, IER2, IER3, IER5, IER5L, IFI16, IFI6, IFITM1, IFITM2, IFITM3, IFRD1, IGFBP2, IGFBP4, IGFBP5, IGFBP6, IGFBP7, IK, IL1R1, IL33R, IL6, IL6ST, ILK, INMT, INTS6, IQGAP1, IRAG1, IRF1, IRF2BP2, IRX2, ISCU, ISG15, ISYNA1, ITGA1, ITGB1, ITGB5, ITM2B, ITM2C, JADE1, JAG1, JAK1, JMJD1C, JTB, JUN, JUNB, JUND, KANK2, KCNE4, KCNMB1, KCTD12, KDELR1, KDELR2, KDM6B, KDSR, KHDRBS1, KIAA0040, KIF5B, KLF10, KLF2, KLF4, KLF6, KLF9, KLHL23, KMT2A, KMT2E, KPNA4, KPNB1, KRR1, KRT10, KRT18, KRTCAP2, KTN1, LAMP1, LAMTOR1, LAMTOR4, LAMTOR5, LAPTM4A, LARP7, LARS1, LDHA, LDHB, LEPROT, LGALS1, LGALS3, LIFR, LIMA1, LIMS1, LITAF, LMAN1, LMCD1, LMNA, LMO4, LMOD1, LPL, LPP, LRP10, LRPAP1, LRRC32, LRRFIP1, LTBP4, LUC7L3, LY6E, MACF1, MAFF, MAGED2, MAML2, MAOA, MAP1B, MAP1LC3B, MAP3K20, MAP4, MAP7D3, MARCKS, MAT2A, MBD2, MBNL1, MBNL2, MCAM, MCL1, MDH1, MDH2, MECP2, MED13L, METAP2, MFAP4, MFGE8, MGP, MGST3, MICOS10, MID1IP1, MIDN, MIER1, MIF, MINDY2, MKNK2, MLLT6, MORF4L1, MORF4L2, MPHOSPH8, MPRIP, MRFAP1, MROH8, MRPL20, MRPL32, MRPL33, MRPL51, MRPS21, MSN, MSRB3, MT-ATP6, MT-ATP8, MT-CO1, MT-CO2, MT-CO3, MT-CYB, MT-ND1, MT-ND2, MT-ND3, MT-ND4, MT-ND4L, MT-ND5, MT-ND6, MT1A, MT1E, MT1M, MT1X, MT2A, MTCH1, MTDH, MTHFD2, MTPN, MXRA7, MYADM, MYC, MYCBP2, MYH11, MYH9, MYL12A, MYL12B, MYL6, MYL9, MYLIP, MYLK, MYO1B, MYO6, MZT2B, N4BP2L2, NAA38, NABP1, NACA, NAMPT, NAP1L1, NARS1, NASP, NCK2, NCKAP1, NCOA7, NCOR1, NDFIP1, NDN, NDRG2, NDUFA1, NDUFA11, NDUFA13, NDUFA2, NDUFA3, NDUFA5, NDUFA6, NDUFAB1, NDUFAF3, NDUFB1, NDUFB10, NDUFB11, NDUFB2, NDUFB4, NDUFB7, NDUFB8, NDUFB9, NDUFC1, NDUFC2, NDUFS5, NDUFS6, NDUFS7, NDUFS8, NEDD8, NENF, NEXN, NFASC, NFAT5, NFE2L1, NFE2L2, NFIA, NFIC, NFIL3, NFKBIA, NFKBIZ, NHERF2, NIBAN1, NID1, NIPBL, NKTR, NME3, NOL7, NONO, NOP53, NOP56, NOTCH3, NPM1, NPTN, NR2F1, NR2F2, NR3C1, NR4A1, NR4A2, NR4A3, NRP1, NRP2, NSA2, NSD3, NSRP1, NUCB1, NUCKS1, NUCLEOLIN, NUDC, NUDT4, NUFIP2, NUPR1, OAT, OAZ1, OAZ2, OCIAD1, ODC1, OSBPL8, OSMR, OST4, P2RY14, P4HB, PA2G4, PABPC1, PABPC4, PACSIN2, PAFAH1B1, PAIP2, PAK2, PALLD, PAPOLA, PARK7, PARM1, PAWR, PBX1, PCBP1, PCBP2, PCF11, PCGF5, PCM1, PCMTD1, PCNP, PCOLCE, PCP4, PCSK7, PDAP1, PDCD5, PDE5A, PDGFRB, PDIA3, PDIA6, PDK4, PDLIM1, PDLIM3, PDLIM5, PDLIM7, PEA15, PEAK1, PEBP1, PFDN2, PFDN5, PFN1, PGAM1, PGK1, PGRMC1, PHACTR2, PHC2, PHF3, PHIP, PHLDA1, PHPT1, PIK3R1, PIM1, PITX1, PITX2, PJA2, PKIG, PKM, PLAC9, PLCE1, PLCG2, PLEKHA4, PLIN2, PLK2, PLPP1, PLS3, PLSCR1, PMEPA1, PMP22, PNISR, PNN, PNRC1, PNRC2, POLR2A, POLR2F, POLR2K, POLR2L, POMP, PPA1, PPDPF, PPIA, PPIB, PPIG, PPIL4, PPM1G, PPP1CB, PPP1R10, PPP1R12A, PPP1R12B, PPP1R14A, PPP1R15A, PPP2CB, PRDX1, PRDX2, PRDX5, PRDX6, PRELP, PRKAR1A, PRKAR2B, PRKDC, PRKG1, PRMT1, PRMT2, PRNP, PRP4K, PRPF38B, PRPF40A, PRRC2C, PRRX1, PRSS23, PRXL2A, PSAP, PSIP1, PSMA1, PSMA3, PSMA4, PSMA7, PSMB1, PSMB3, PSMB4, PSMB5, PSMB6, PSMC1, PSMC3, PSMC5, PSMC6, PSMD4, PSMD7, PSMD8, PSME1, PTBP1, PTEN, PTGDS, PTGES3, PTGS2, PTMA, PTMS, PTN, PTP4A2, PTP4A3, PTPN1, PTPRA, PTX3, PURA, PYURF, QKI, RAB13, RAB14, RAB1A, RAB21, RAB2A, RAB34, RAB5A, RAB5C, RAB7A, RABAC1, RAC1, RACK1, RAD21, RAD23A, RALBP1, RAMP2, RAN, RANBP1, RAP1A, RAP1B, RAPH1, RARRES1, RARRES2, RASD1, RB1CC1, RBBP6, RBBP7, RBIS, RBM17, RBM25, RBM3, RBM39, RBM8A, RBMS1, RBMS3, RBMX, RBP1, RBPJ, RBPMS, RBX1, RCAN2, RCN1, RDX, REEP5, REL, REV3L, RFTN1, RGCC, RGS16, RGS2, RGS5, RHEB, RHOA, RHOB, RHOBTB3, RHOC, RHOQ, RNASEH2C, RND3, RNF181, RNF7, RNH1, RO60, ROCK1, ROCK2, ROMO1, RORB, RPL10, RPL10A, RPL11, RPL12, RPL13, RPL13A, RPL14, RPL15, RPL17, RPL18, RPL18A, RPL19, RPL21, RPL22, RPL22L1, RPL23, RPL23A, RPL24, RPL26, RPL27, RPL27A, RPL28, RPL29, RPL3, RPL30, RPL31, RPL32, RPL34, RPL35, RPL35A, RPL36, RPL36A, RPL36AL, RPL37, RPL37A, RPL38, RPL39, RPL4, RPL41, RPL5, RPL6, RPL7, RPL7A, RPL8, RPL9, RPLP0, RPLP1, RPLP2, RPN2, RPS10, RPS11, RPS12, RPS13, RPS14, RPS15, RPS15A, RPS16, RPS17, RPS18, RPS19, RPS19BP1, RPS2, RPS20, RPS21, RPS23, RPS24, RPS25, RPS26, RPS27, RPS27A, RPS27L, RPS28, RPS29, RPS3, RPS3A, RPS4X, RPS4Y1, RPS5, RPS6, RPS7, RPS8, RPS9, RPSA, RRAD, RRAS, RRBP1, RSF1, RSL1D1, RSL24D1, RSRC2, RSRP1, RTF1, RTL8C, RTN4, RTRAF, RWDD1, S100A11, S100A4, S100A6, S1PR3, SAA1, SAA2, SAMHD1, SAP18, SARAF, SASH1, SAT1, SAT2, SAV1, SBDS, SCAF11, SCP2, SDC4, SDCBP, SDHD, SEC11A, SEC31A, SEC61B, SEC61G, SEC62, SEC63, SELENBP1, SELENOF, SELENOH, SELENOK, SELENOM, SELENOP, SELENOS, SELENOT, SELENOW, SEM1, SENP6, SEPTIN11, SEPTIN4, SEPTIN7, SERBP1, SERF2, SERINC1, SERINC3, SERP1, SERPINB6, SERPINE1, SERPING1, SERPINH1, SERTAD1, SET, SETBP1, SF1, SF3B1, SF3B2, SF3B6, SFPQ, SGIP1, SH3BGRL, SH3BGRL3, SH3D19, SIVA1, SKIL, SKP1, SLC1A5, SLC25A25, SLC25A3, SLC25A4, SLC25A5, SLC25A6, SLC2A3, SLC38A2, SLC3A2, SLIRP, SLIT3, SLK, SLTM, SMAD5, SMARCA5, SMDT1, SMIM10, SMIM14, SMIM26, SNCG, SNRNP70, SNRPB, SNRPB2, SNRPD1, SNRPD2, SNRPD3, SNRPE, SNRPF, SNRPG, SNRPN, SNU13, SNW1, SNX3, SNX9, SOCS3, SOD1, SOD2, SOD3, SON, SORBS2, SORBS3, SOX4, SP100, SPAG9, SPARC, SPARCL1, SPART, SPATS2L, SPCS1, SPCS2, SPRY1, SPTAN1, SPTBN1, SQSTM1, SRGN, SRI, SRP14, SRP9, SRRM1, SRRM2, SRSF10, SRSF11, SRSF2, SRSF3, SRSF4, SRSF5, SRSF7, SRSF9, SSB, SSBP1, SSBP3, SSR2, SSR3, SSR4, SSTR2, ST13, STAG2, STAT3, STAU1, STEAP4, STOM, STRAP, SUB1, SUGT1, SUMO1, SUMO2, SVIL, SYF2, SYNCRIP, SYNE2, SYNM, SYNPO2, SYTL2, TACC1, TAF1D, TAF7, TAGLN, TAGLN2, TALDO1, TAX1BP1, TBCA, TBX2, TCEA1, TCEAL3, TCEAL4, TCEAL9, TCF25, TCF4, TCIM, TCP1, TERF2IP, TFPI, TGFB1I1, TGFBI, TGFBR2, TGFBR3, TGM2, TGOLN2, THBS1, THOC2, THRAP3, THY1, TIMP1, TIMP2, TIMP3, TINAGL1, TIPARP, TJP1, TKT, TLE4, TLE5, TLN1, TM4SF1, TM9SF3, TMA7, TMBIM4, TMBIM6, TMCO1, TMED10, TMED2, TMED4, TMEM14C, TMEM165, TMEM176A, TMEM176B, TMEM230, TMEM258, TMEM47, TMEM50A, TMEM59, TMF1, TMOD3, TMSB10, TMSB4X, TNFAIP2, TNFAIP3, TNFRSF1A, TNFSF12, TNRC6B, TNS1, TNS2, TNS3, TOB1, TOMM20, TOMM7, TOP1, TPI1, TPM1, TPM2, TPM3, TPM4, TPR, TPT1, TRA2A, TRA2B, TRIM8, TRIR, TRMT112, TSC22D1, TSC22D3, TSPAN3, TSPAN8, TSPO, TSPYL1, TSPYL2, TTC3, TUBA1A, TUBA1B, TUBB, TUBB4B, TXN, TXNIP, U2SURP, UACA, UBA2, UBA52, UBB, UBC, UBE2B, UBE2D2, UBE2D3, UBE2H, UBE2I, UBE2M, UBE2S, UBL5, UBXN1, UBXN4, UFC1, UGCG, UGP2, UQCR10, UQCR11, UQCRB, UQCRH, UQCRQ, USP16, USP34, USP53, UTRN, VAMP2, VAPA, VASN, VASP, VCL, VCP, VDAC1, VDAC2, VGLL3, VIM, VMP1, VPS28, VPS29, WAC, WASF2, WASL, WDR1, WDR83OS, WNK1, WSB1, WTAP, WWTR1, XBP1, XRCC5, XRCC6, XRN2, YAF2, YBX1, YBX3, YME1L1, YPEL5, YTHDC1, YWHAB, YWHAE, YWHAG, YWHAH, YWHAQ, YWHAZ, YY1, ZBTB16, ZBTB20, ZBTB38, ZBTB7A, ZC3H13, ZC3H15, ZC3HAV1, ZCCHC24, ZEB2, ZFAND5, ZFHX3, ZFP36, ZFP36L1, ZFP36L2, ZFR, ZNF207, ZNF331, ZNF503, ZNF638, ZNF706, ZNHIT1, ZRANB2

Column: si_table_5_ddac043.xlsx-pericyte-ensembl_id
Caption: AMD (n = 9) and control (n = 10) donors across each cell population (**Supplementary Material, Table S5**)  Click here for additional data file
Genes (1513): A2M, ABCA8, ABCC9, ABHD5, ABI2, ACADVL, ACSL3, ACTA2, ACTB, ACTG1, ACTN1, ACTN4, ACTR2, ACTR3, ADAMTS1, ADAMTS4, ADCY3, ADD1, ADH5, ADI1, ADIRF, AEBP1, AFF4, AGT, AHCYL1, AHNAK, AHSA1, AK3, AKAP12, AKAP13, AKAP9, ALDH1A1, ALDH2, ALKAL2, AMD1, ANAPC11, ANAPC16, ANGPT1, ANGPTL4, ANKRD11, ANKRD12, ANP32B, ANP32E, ANTXR1, ANXA1, ANXA2, ANXA5, ANXA6, ANXA7, AP2M1, AP2S1, APLP2, APOD, APOE, APOL6, APP, ARF1, ARF4, ARFGAP3, ARGLU1, ARHGAP10, ARHGAP42, ARHGAP5, ARHGDIA, ARHGDIB, ARHGEF12, ARID4B, ARID5A, ARID5B, ARIH1, ARL2, ARL3, ARL6IP1, ARL6IP4, ARL6IP5, ARLN, ARPC2, ARPC3, ARPC5, ARPP19, ARRDC3, ASAP1, ASH1L, ASPH, ASXL1, ATF3, ATF4, ATN1, ATOX1, ATP1A1, ATP1B3, ATP2A2, ATP5F1A, ATP5F1B, ATP5F1C, ATP5F1D, ATP5F1E, ATP5IF1, ATP5MC1, ATP5MC2, ATP5MC3, ATP5ME, ATP5MF, ATP5MG, ATP5MJ, ATP5MK, ATP5PB, ATP5PD, ATP5PF, ATP5PO, ATP6AP2, ATP6V0E1, ATP6V1E1, ATP6V1G1, ATRAID, ATRX, AURKAIP1, AXL, B2M, B4GALT1, BAG1, BAG3, BAMBI, BAZ1A, BAZ1B, BBX, BCAM, BCL3, BCL6, BCLAF1, BDP1, BEX3, BEX4, BGN, BHLHE40, BLOC1S1, BMP4, BMP5, BNIP2, BNIP3L, BOD1L1, BPTF, BRD2, BRD4, BRI3, BRK1, BSG, BST2, BTF3, BTG1, BTG2, BTG3, BUD31, BZW1, C11orf58, C11orf96, C12orf57, C19orf53, C1QBP, C1QTNF1, C1R, C1S, C2CD2, C5orf24, C6orf62, CALCOCO2, CALD1, CALM1, CALM2, CALM3, CALR, CALU, CAMK2N1, CAMLG, CAMTA1, CANX, CAP1, CAPN2, CAPNS1, CAPZA2, CAPZB, CAST, CAV1, CAV2, CAVIN1, CAVIN3, CBX3, CBX5, CBX6, CCDC102B, CCDC71L, CCDC80, CCDC85B, CCL19, CCL2, CCL21, CCL26, CCN1, CCN2, CCND1, CCND2, CCNI, CCNL1, CCT3, CCT5, CCT6A, CCT7, CCT8, CD151, CD164, CD302, CD44, CD59, CD63, CD81, CD9, CD99, CDC37, CDC42, CDC42BPA, CDC42EP4, CDC50A, CDH11, CDKN1A, CDKN1B, CDKN1C, CDV3, CEBPB, CEBPD, CEBPZ, CFAP97, CFDP1, CFH, CFL1, CFLAR, CH25H, CHCHD10, CHCHD2, CHD1, CHD4, CHD9, CHMP2A, CHMP2B, CHMP3, CHMP4B, CHMP5, CHORDC1, CHSY1, CHURC1, CIAO2B, CIRBP, CITED2, CKB, CLDND1, CLIC1, CLIC4, CLK1, CLSTN2, CLTA, CLTB, CLU, CMPK1, CNBP, CNN1, CNN3, COBLL1, COL14A1, COL18A1, COL1A1, COL1A2, COL4A1, COL4A2, COL6A1, COL6A2, COMMD6, COMT, COPE, COPS2, COPS9, COQ10B, COTL1, COX14, COX17, COX20, COX4I1, COX4I2, COX5B, COX6A1, COX6B1, COX6C, COX7A1, COX7A2, COX7A2L, COX7B, COX7C, COX8A, COXFA4, COXFA4L2, CP, CPE, CPEB4, CPNE3, CREBRF, CREM, CRIM1, CRIP1, CRIP2, CRISPLD2, CRTAP, CRYAB, CSDE1, CSF1, CSNK1A1, CSNK2B, CSRNP1, CSRP1, CSRP2, CST3, CSTB, CTNNA1, CTNNB1, CTSB, CTSC, CTSD, CTSL, CTSZ, CUX1, CXCL12, CXCL2, CXCL8, CYB5A, CYB5R3, CYBRD1, CYCS, CYP1B1, CYSTM1, DAD1, DAZAP2, DBI, DCN, DCTN3, DDIT3, DDIT4, DDR2, DDT, DDX17, DDX18, DDX21, DDX24, DDX3X, DDX46, DDX5, DDX6, DEGS1, DEK, DEPP1, DHX36, DIO2, DKK3, DLC1, DMD, DNAJA1, DNAJA2, DNAJA4, DNAJB1, DNAJB4, DNAJB6, DNAJC15, DNAJC3, DNAJC8, DPYSL2, DRAP1, DSE, DST, DSTN, DTWD1, DUSP1, DUT, DYNC1H1, DYNC1I2, DYNC1LI2, DYNLL1, DYNLRB1, DYNLT3, EBF1, ECH1, ECRG4, EDF1, EDNRA, EDNRB, EEA1, EEF1A1, EEF1B2, EEF1D, EEF2, EFEMP1, EFHD1, EGR1, EHD2, EID1, EIF1, EIF1AX, EIF1B, EIF2AK2, EIF2S2, EIF3A, EIF3D, EIF3E, EIF3F, EIF3G, EIF3H, EIF3I, EIF3J, EIF3K, EIF3M, EIF4A2, EIF4A3, EIF4B, EIF4G2, EIF4H, EIF5, EIF5A, EIF5B, ELL2, ELOB, ELOC, EMP1, EMP2, ENDOD1, ENO1, ENSA, ENY2, EPAS1, EPB41L2, EPC1, EPHX1, EPS8, ERH, ERLEC1, ERRFI1, ESD, ETF1, ETS1, ETS2, F3, FADS3, FAM107A, FAM133B, FAM13C, FAM162B, FAM177A1, FAM204A, FAM89A, FAU, FBLIM1, FBLN1, FBXO32, FERMT2, FGF7, FHL1, FHL2, FHL5, FILIP1, FILIP1L, FIS1, FKBP2, FKBP5, FKBP8, FLNA, FLOT1, FN1, FOS, FOSB, FOSL2, FOXC1, FOXO3, FOXP1, FRMD3, FRZB, FSTL1, FTH1, FTL, FUNDC2, FUS, FXR1, GABARAPL1, GABARAPL2, GADD45A, GADD45B, GADD45GIP1, GAPDH, GAS1, GBP2, GCC2, GEM, GGNBP2, GGT5, GHITM, GINM1, GJA4, GLO1, GLRX5, GLS, GLUL, GMDS, GNAI2, GNAS, GNB1, GNB2, GNG11, GNG5, GOLGA4, GOLGB1, GOLIM4, GPBP1, GPM6B, GPX3, GPX4, GSN, GSTM3, GSTO1, GSTP1, GTF2A2, GTF2B, GTF2I, GUCY1A1, GUCY1A2, GUK1, GYPC, H1-10, H2AJ, H2AX, H2AZ1, H2AZ2, H3-3A, H3-3B, H4C3, HADHA, HBP1, HDDC2, HDLBP, HEBP2, HERPUD1, HES1, HES4, HEXIM1, HGF, HHIP, HIF1A, HIGD1A, HINT1, HIP1, HIPK3, HLA-A, HLA-B, HLA-C, HLA-E, HMGB1, HMGB2, HMGN1, HMGN2, HMGN3, HMOX2, HNRNPA0, HNRNPA1, HNRNPA2B1, HNRNPA3, HNRNPAB, HNRNPC, HNRNPD, HNRNPDL, HNRNPF, HNRNPH1, HNRNPH3, HNRNPK, HNRNPM, HNRNPR, HNRNPU, HOOK3, HP1BP3, HSBP1, HSP90AA1, HSP90AB1, HSP90B1, HSPA1A, HSPA1B, HSPA5, HSPA8, HSPA9, HSPB1, HSPB6, HSPD1, HSPE1, HSPH1, ICAM1, ID1, ID2, ID3, ID4, IDS, IER2, IER3, IER5, IER5L, IFI16, IFI6, IFITM1, IFITM2, IFITM3, IFRD1, IGFBP2, IGFBP4, IGFBP5, IGFBP6, IGFBP7, IK, IL1R1, IL33R, IL6, IL6ST, ILK, INMT, INTS6, IQGAP1, IRAG1, IRF1, IRF2BP2, IRX2, ISCU, ISG15, ISYNA1, ITGA1, ITGB1, ITGB5, ITM2B, ITM2C, JADE1, JAG1, JAK1, JMJD1C, JTB, JUN, JUNB, JUND, KANK2, KCNE4, KCNMB1, KCTD12, KDELR1, KDELR2, KDM6B, KDSR, KHDRBS1, KIAA0040, KIF5B, KLF10, KLF2, KLF4, KLF6, KLF9, KMT2A, KMT2E, KPNA4, KPNB1, KRR1, KRT10, KRT18, KRTCAP2, KTN1, LAMP1, LAMTOR1, LAMTOR4, LAMTOR5, LAPTM4A, LARP7, LARS1, LDHA, LDHB, LEPROT, LGALS1, LGALS3, LIFR, LIMA1, LIMS1, LITAF, LMAN1, LMCD1, LMNA, LMO4, LMOD1, LPL, LPP, LRP10, LRPAP1, LRRC32, LRRFIP1, LTBP4, LUC7L3, LY6E, MACF1, MAFF, MAGED2, MAML2, MAOA, MAP1B, MAP1LC3B, MAP3K20, MAP4, MAP7D3, MARCKS, MAT2A, MBD2, MBNL1, MBNL2, MCAM, MCL1, MDH1, MDH2, MECP2, MED13L, METAP2, MFAP4, MFGE8, MGP, MGST3, MICOS10, MID1IP1, MIDN, MIER1, MIF, MINDY2, MKNK2, MLLT6, MORF4L1, MORF4L2, MPHOSPH8, MPRIP, MRFAP1, MROH8, MRPL20, MRPL32, MRPL33, MRPL51, MRPS21, MSN, MSRB3, MT1A, MT1E, MT1M, MT1X, MT2A, MTCH1, MTDH, MTHFD2, MTPN, MXRA7, MYADM, MYC, MYCBP2, MYH11, MYH9, MYL12A, MYL12B, MYL6, MYL9, MYLIP, MYLK, MYO1B, MYO6, MZT2B, N4BP2L2, NAA38, NABP1, NACA, NAMPT, NAP1L1, NARS1, NASP, NCK2, NCKAP1, NCOA7, NCOR1, NDFIP1, NDN, NDRG2, NDUFA1, NDUFA11, NDUFA13, NDUFA2, NDUFA3, NDUFA5, NDUFA6, NDUFAB1, NDUFAF3, NDUFB1, NDUFB10, NDUFB11, NDUFB2, NDUFB4, NDUFB7, NDUFB8, NDUFB9, NDUFC1, NDUFC2, NDUFS5, NDUFS6, NDUFS7, NDUFS8, NEDD8, NENF, NEXN, NFASC, NFAT5, NFE2L1, NFE2L2, NFIA, NFIC, NFIL3, NFKBIA, NFKBIZ, NHERF2, NIBAN1, NID1, NIPBL, NKTR, NME3, NOL7, NONO, NOP53, NOP56, NOTCH3, NPM1, NPTN, NR2F1, NR2F2, NR3C1, NR4A1, NR4A2, NR4A3, NRP1, NRP2, NSA2, NSD3, NSRP1, NUCB1, NUCKS1, NUCLEOLIN, NUDC, NUDT4, NUFIP2, NUPR1, OAT, OAZ1, OAZ2, OCIAD1, ODC1, OSBPL8, OSMR, OST4, P2RY14, P4HB, PA2G4, PABPC1, PABPC4, PACSIN2, PAFAH1B1, PAIP2, PAK2, PALLD, PAPOLA, PARK7, PARM1, PAWR, PBX1, PCBP1, PCBP2, PCF11, PCGF5, PCM1, PCMTD1, PCNP, PCOLCE, PCP4, PCSK7, PDAP1, PDCD5, PDE5A, PDGFRB, PDIA3, PDIA6, PDK4, PDLIM1, PDLIM3, PDLIM5, PDLIM7, PEA15, PEAK1, PEBP1, PFDN2, PFDN5, PFN1, PGAM1, PGK1, PGRMC1, PHACTR2, PHC2, PHF3, PHIP, PHLDA1, PHPT1, PIK3R1, PIM1, PITX1, PITX2, PJA2, PKIG, PKM, PLAC9, PLCE1, PLCG2, PLEKHA4, PLIN2, PLK2, PLPP1, PLS3, PLSCR1, PMEPA1, PMP22, PNISR, PNN, PNRC1, PNRC2, POLR2A, POLR2F, POLR2K, POLR2L, POMP, PPA1, PPDPF, PPIA, PPIB, PPIG, PPIL4, PPM1G, PPP1CB, PPP1R10, PPP1R12A, PPP1R12B, PPP1R14A, PPP1R15A, PPP2CB, PRDX1, PRDX2, PRDX5, PRDX6, PRELP, PRKAR1A, PRKAR2B, PRKDC, PRKG1, PRMT1, PRMT2, PRNP, PRP4K, PRPF38B, PRPF40A, PRRC2C, PRRX1, PRSS23, PRXL2A, PSAP, PSIP1, PSMA1, PSMA3, PSMA4, PSMA7, PSMB1, PSMB3, PSMB4, PSMB5, PSMB6, PSMC1, PSMC3, PSMC5, PSMC6, PSMD4, PSMD7, PSMD8, PSME1, PTBP1, PTEN, PTGDS, PTGES3, PTGS2, PTMA, PTMS, PTN, PTP4A2, PTP4A3, PTPN1, PTPRA, PTX3, PURA, PYURF, QKI, RAB13, RAB14, RAB1A, RAB21, RAB2A, RAB34, RAB5A, RAB5C, RAB7A, RABAC1, RAC1, RACK1, RAD21, RAD23A, RALBP1, RAMP2, RAN, RANBP1, RAP1A, RAP1B, RAPH1, RARRES1, RARRES2, RASD1, RB1CC1, RBBP6, RBBP7, RBIS, RBM17, RBM25, RBM3, RBM39, RBM8A, RBMS1, RBMS3, RBMX, RBP1, RBPJ, RBPMS, RBX1, RCAN2, RCN1, RDX, REEP5, REL, REV3L, RFTN1, RGCC, RGS16, RGS2, RGS5, RHEB, RHOA, RHOB, RHOBTB3, RHOC, RHOQ, RNASEH2C, RND3, RNF181, RNF7, RNH1, RO60, ROCK1, ROCK2, ROMO1, RORB, RPL10, RPL10A, RPL11, RPL12, RPL13, RPL13A, RPL14, RPL15, RPL17, RPL18, RPL18A, RPL19, RPL21, RPL22, RPL22L1, RPL23, RPL23A, RPL24, RPL26, RPL27, RPL27A, RPL28, RPL29, RPL3, RPL30, RPL31, RPL32, RPL34, RPL35, RPL35A, RPL36, RPL36A, RPL36AL, RPL37, RPL37A, RPL38, RPL39, RPL4, RPL41, RPL5, RPL6, RPL7, RPL7A, RPL8, RPL9, RPLP0, RPLP1, RPLP2, RPN2, RPS10, RPS11, RPS12, RPS13, RPS14, RPS15, RPS15A, RPS16, RPS17, RPS18, RPS19, RPS19BP1, RPS2, RPS20, RPS21, RPS23, RPS24, RPS25, RPS26, RPS27, RPS27A, RPS27L, RPS28, RPS29, RPS3, RPS3A, RPS4X, RPS4Y1, RPS5, RPS6, RPS7, RPS8, RPS9, RPSA, RRAD, RRAS, RRBP1, RSF1, RSL1D1, RSL24D1, RSRC2, RSRP1, RTF1, RTL8C, RTN4, RTRAF, RWDD1, S100A11, S100A4, S100A6, S1PR3, SAA1, SAA2, SAMHD1, SAP18, SARAF, SARS1, SASH1, SAT1, SAT2, SAV1, SBDS, SCAF11, SCP2, SDC4, SDCBP, SDHD, SEC11A, SEC31A, SEC61B, SEC61G, SEC62, SEC63, SELENBP1, SELENOF, SELENOH, SELENOK, SELENOM, SELENOP, SELENOS, SELENOT, SELENOW, SEM1, SENP6, SEPTIN11, SEPTIN2, SEPTIN4, SEPTIN7, SERBP1, SERF2, SERINC1, SERINC3, SERP1, SERPINB6, SERPINE1, SERPING1, SERPINH1, SERTAD1, SET, SETBP1, SF1, SF3B1, SF3B2, SF3B6, SFPQ, SGIP1, SH3BGRL, SH3BGRL3, SH3D19, SIVA1, SKIL, SKP1, SLC1A5, SLC25A25, SLC25A3, SLC25A4, SLC25A5, SLC25A6, SLC2A3, SLC38A2, SLC3A2, SLIRP, SLIT3, SLK, SLTM, SMAD5, SMARCA5, SMDT1, SMIM10, SMIM14, SMIM26, SNCG, SNRNP70, SNRPB, SNRPB2, SNRPD1, SNRPD2, SNRPD3, SNRPE, SNRPF, SNRPG, SNRPN, SNU13, SNW1, SNX3, SNX9, SOCS3, SOD1, SOD3, SON, SORBS2, SORBS3, SOX4, SP100, SPAG9, SPARC, SPARCL1, SPART, SPATS2L, SPCS1, SPCS2, SPRY1, SPTAN1, SPTBN1, SQSTM1, SRGN, SRI, SRP14, SRP9, SRRM1, SRRM2, SRSF10, SRSF11, SRSF2, SRSF3, SRSF4, SRSF5, SRSF7, SRSF9, SSB, SSBP1, SSBP3, SSR2, SSR3, SSR4, SSTR2, ST13, STAG2, STAT3, STAU1, STEAP4, STOM, STRAP, SUB1, SUGT1, SUMO1, SUMO2, SVIL, SYF2, SYNCRIP, SYNE2, SYNM, SYNPO2, SYTL2, TACC1, TAF1D, TAF7, TAGLN, TAGLN2, TALDO1, TAX1BP1, TBCA, TBX2, TCEA1, TCEAL3, TCEAL4, TCEAL9, TCF25, TCF4, TCIM, TCP1, TERF2IP, TFPI, TGFB1I1, TGFBI, TGFBR2, TGFBR3, TGM2, TGOLN2, THBS1, THOC2, THRAP3, THY1, TIMP1, TIMP2, TIMP3, TINAGL1, TIPARP, TJP1, TKT, TLE4, TLE5, TLN1, TM4SF1, TM9SF3, TMA7, TMBIM4, TMBIM6, TMCO1, TMED10, TMED2, TMED4, TMEM14C, TMEM165, TMEM176A, TMEM176B, TMEM230, TMEM258, TMEM47, TMEM50A, TMEM59, TMF1, TMOD3, TMSB10, TMSB4X, TNFAIP2, TNFAIP3, TNFRSF1A, TNFSF12, TNRC6B, TNS1, TNS2, TNS3, TOB1, TOMM20, TOMM7, TOP1, TPI1, TPM1, TPM2, TPM3, TPM4, TPR, TPT1, TRA2A, TRA2B, TRIM8, TRIR, TRMT112, TSC22D1, TSC22D3, TSPAN3, TSPAN8, TSPO, TSPYL1, TSPYL2, TTC3, TUBA1A, TUBA1B, TUBB, TUBB4B, TXN, TXNIP, U2SURP, UACA, UBA2, UBA52, UBB, UBC, UBE2B, UBE2D2, UBE2D3, UBE2H, UBE2I, UBE2M, UBE2S, UBL5, UBXN1, UBXN4, UFC1, UGCG, UGP2, UQCR10, UQCR11, UQCRB, UQCRH, UQCRQ, USP16, USP34, USP53, UTRN, VAMP2, VAPA, VASN, VASP, VCL, VCP, VDAC1, VDAC2, VGLL3, VIM, VMP1, VPS28, VPS29, WAC, WASF2, WASL, WDR1, WDR83OS, WNK1, WSB1, WTAP, WWTR1, XBP1, XRCC5, XRCC6, XRN2, YAF2, YBX1, YBX3, YME1L1, YPEL5, YTHDC1, YWHAB, YWHAE, YWHAG, YWHAH, YWHAQ, YWHAZ, YY1, ZBTB16, ZBTB20, ZBTB38, ZBTB7A, ZC3H13, ZC3H15, ZC3HAV1, ZCCHC24, ZEB2, ZFAND5, ZFHX3, ZFP36, ZFP36L1, ZFP36L2, ZFR, ZNF207, ZNF331, ZNF503, ZNF638, ZNF706, ZNHIT1, ZRANB2
